Gene lists read by software from the paper's tables and supplementary files (Rummagene). Names were converted to human gene symbols, whatever the organism studied; row order is not kept.

Genes (9): KRT1 KRT4 KRT10 KRT3 KRT7 KRT15 KRT9 KRT14 KRT5
Column: v1.xml-Table_1-Formulation; v1.xml-Table_4-Formula

Paper: PMC5597440
